Paper: PMC13696844
Source: Rummagene, which extracts columns of genes from supplementary tables. Genes are given as human symbols even where the study used another organism, and not in the table's order.

Column: v1.xml-TABLE_2-Symbol
Genes (14): PON1, CAV1, PCOLCE, SOD1, PCNA, FN1, MMP9, FASN, ACACA, AHSA1, POR, MMP3, CA2, LTA4H
